Gene lists read by software from the paper's tables and supplementary files (Rummagene). Names were converted to human gene symbols, whatever the organism studied; row order is not kept.

Genes (5): CYP2C9, UGT2B15, UGT1A7, UGT2B7, CYP2C19
Column: 12884_2024_Article_6343.nxml-Table_4-Gene; 12884_2024_6343_MOESM1_ESM.docx-1-Gene; 12884_2024_6343_MOESM1_ESM.docx-3-Gene

Paper: PMC10895762
